Paper: PMC4709134
Source: Rummagene, which extracts columns of genes from supplementary tables. Genes are given as human symbols even where the study used another organism, and not in the table's order.

Column: pone.0146550.s001.docx-0-Gene_symbol
Caption: a High Capacity cDNA Reverse Transcription kit (Applied Biosystems, Foster City, CA, USA). Primers (**S1 Table**)  Primer sequences used for analysis of gene expression by qPCR.(DOCX)  Click here for additional data file
Genes (11): LCN2, CD40, NMI, PSEN1, GPX3, OAZ3, PSAP, DGAT2, TRAF6, SLPI, CPT1A

Column: pone.0146550.s002.xlsx-Feuil2-Unnamed_1
Caption: genes. The detailed list of these corresponding genes can be found in supplementary file **S2 Table**  Probes expressed in whole blood of pigs selected for low or high residual feed intake (RFI) fed a low-fat, low-fiber (LF) or high-fat, high-fiber (HF) diet, with significant interaction between line and diet.(XLSX)  Click here for additional data file
Genes (57): KLF6, TNKS2, STAP1, ARHGAP17, PDLIM7, SLC39A11, DDX21, LTB, INVS, ENTPD1, PDCD4, SMAGP, DNAJB2, CLEC5A, KIAA0753, AGPAT2, MAOA, ARRDC4, ANP32E, C4BPA, MORC2, SEC23A, GRN, IL6R, HAPSTR1, LACTB2, USP24, LGALS3, CTSC, ZBTB14, USP48, EDARADD, UBE3D, CDYL, PXMP2, PSPC1, MED24, CRYZ, SERPINB1, WFDC5, RPL14, TASP1, UVRAG, ARAP3, GLT8D1, TBC1D12, TADA2A, NCOA5, YLPM1, TUBGCP3, IFT43, TAF5L, HERC2, JUP, MYLIP, PSMD4, CSAD
